Gene lists read by software from the paper's tables and supplementary files (Rummagene). Names were converted to human gene symbols, whatever the organism studied; row order is not kept.

Genes (6): ZBTB8B, AGXT2, TIMMDC1, PRDM9, PGBD3, ZNF691
Column: NIHMS629713-supplement-Supllementary_information_2.xlsx-S_Table_6-Copy_Number-Unnamed_554
Caption: matched normal material from 230 previously untreated lung adenocarcinoma patients who provided informed consent (**Supplementary Table 1**)

Genes (5): CDC42SE2, C10orf53, SLC30A5, ZDHHC3, TXNDC12
Column: NIHMS629713-supplement-Supllementary_information_2.xlsx-S_Table_6-Copy_Number-Unnamed_555
Caption: matched normal material from 230 previously untreated lung adenocarcinoma patients who provided informed consent (**Supplementary Table 1**)

Genes (6): CENPH, RSRC1, FUOM, TNNI3K, TRPC7, CDK11A
Column: NIHMS629713-supplement-Supllementary_information_2.xlsx-S_Table_6-Copy_Number-Unnamed_556
Caption: matched normal material from 230 previously untreated lung adenocarcinoma patients who provided informed consent (**Supplementary Table 1**)

Genes (6): SLC35E2B, GPBP1, JAKMIP3, ZMYND10, SH3GLB1, KIAA1191
Column: NIHMS629713-supplement-Supllementary_information_2.xlsx-S_Table_6-Copy_Number-Unnamed_557
Caption: matched normal material from 230 previously untreated lung adenocarcinoma patients who provided informed consent (**Supplementary Table 1**)

Genes (5): CPLANE1, PLA1A, STK32C, MECR, ERGIC1
Column: NIHMS629713-supplement-Supllementary_information_2.xlsx-S_Table_6-Copy_Number-Unnamed_558
Caption: matched normal material from 230 previously untreated lung adenocarcinoma patients who provided informed consent (**Supplementary Table 1**)

Genes (5): UTP11, GRAMD2B, TEX264, BLOC1S2, CLK4
Column: NIHMS629713-supplement-Supllementary_information_2.xlsx-S_Table_6-Copy_Number-Unnamed_559
Caption: matched normal material from 230 previously untreated lung adenocarcinoma patients who provided informed consent (**Supplementary Table 1**)

Genes (6): SDF4, PRAMEF14, RBM20, PCYOX1L, TMA7, TENM2
Column: NIHMS629713-supplement-Supllementary_information_2.xlsx-S_Table_6-Copy_Number-Unnamed_560
Caption: matched normal material from 230 previously untreated lung adenocarcinoma patients who provided informed consent (**Supplementary Table 1**)

Genes (5): OR4F29, ACP6, AMOTL2, PANK3, AHRR
Column: NIHMS629713-supplement-Supllementary_information_2.xlsx-S_Table_6-Copy_Number-Unnamed_563
Caption: matched normal material from 230 previously untreated lung adenocarcinoma patients who provided informed consent (**Supplementary Table 1**)

Genes (5): PCDHB16, FAM149B1, PEX5L, PTCD2, YTHDF2
Column: NIHMS629713-supplement-Supllementary_information_2.xlsx-S_Table_6-Copy_Number-Unnamed_569
Caption: matched normal material from 230 previously untreated lung adenocarcinoma patients who provided informed consent (**Supplementary Table 1**)

Genes (5): SPEF2, ZCCHC17, FFAR4, HMHB1, SELENOT
Column: NIHMS629713-supplement-Supllementary_information_2.xlsx-S_Table_6-Copy_Number-Unnamed_571
Caption: matched normal material from 230 previously untreated lung adenocarcinoma patients who provided informed consent (**Supplementary Table 1**)

Genes (5): KCNK18, ZBED8, TRIM33, FBXO40, DOK3
Column: NIHMS629713-supplement-Supllementary_information_2.xlsx-S_Table_6-Copy_Number-Unnamed_572
Caption: matched normal material from 230 previously untreated lung adenocarcinoma patients who provided informed consent (**Supplementary Table 1**)

Genes (6): IFT25, TRAPPC13, TTC34, GHRL, MCCC2, DUSP29
Column: NIHMS629713-supplement-Supllementary_information_2.xlsx-S_Table_6-Copy_Number-Unnamed_574
Caption: matched normal material from 230 previously untreated lung adenocarcinoma patients who provided informed consent (**Supplementary Table 1**)

Genes (5): LIPM, PADI3, ZFP2, EPB41L4A, P2RY13
Column: NIHMS629713-supplement-Supllementary_information_2.xlsx-S_Table_6-Copy_Number-Unnamed_575
Caption: matched normal material from 230 previously untreated lung adenocarcinoma patients who provided informed consent (**Supplementary Table 1**)

Genes (5): CENPK, CMPK1, CYP26C1, RUFY1, IL20RB
Column: NIHMS629713-supplement-Supllementary_information_2.xlsx-S_Table_6-Copy_Number-Unnamed_576
Caption: matched normal material from 230 previously untreated lung adenocarcinoma patients who provided informed consent (**Supplementary Table 1**)

Genes (5): GPR88, CPEB4, GPR87, VWA2, ERAP2
Column: NIHMS629713-supplement-Supllementary_information_2.xlsx-S_Table_6-Copy_Number-Unnamed_577
Caption: matched normal material from 230 previously untreated lung adenocarcinoma patients who provided informed consent (**Supplementary Table 1**)

Genes (6): ERRFI1, TMEM35B, ARHGEF28, TLR9, NANOS1, PRR7
Column: NIHMS629713-supplement-Supllementary_information_2.xlsx-S_Table_6-Copy_Number-Unnamed_578
Caption: matched normal material from 230 previously untreated lung adenocarcinoma patients who provided informed consent (**Supplementary Table 1**)

Genes (5): NDFIP1, LRIT2, NSD1, DCUN1D1, WNT4
Column: NIHMS629713-supplement-Supllementary_information_2.xlsx-S_Table_6-Copy_Number-Unnamed_579
Caption: matched normal material from 230 previously untreated lung adenocarcinoma patients who provided informed consent (**Supplementary Table 1**)

Genes (5): SIL1, SEMA5B, YIPF1, HMX3, OR4F16
Column: NIHMS629713-supplement-Supllementary_information_2.xlsx-S_Table_6-Copy_Number-Unnamed_580
Caption: matched normal material from 230 previously untreated lung adenocarcinoma patients who provided informed consent (**Supplementary Table 1**)

Genes (5): FBXO38, FBXO42, XRN1, LRRTM3, GMCL2
Column: NIHMS629713-supplement-Supllementary_information_2.xlsx-S_Table_6-Copy_Number-Unnamed_581
Caption: matched normal material from 230 previously untreated lung adenocarcinoma patients who provided informed consent (**Supplementary Table 1**)

Genes (6): NHLRC2, YIPF5, CENPS-CORT, TRMT13, WDR5B, ARAP3
Column: NIHMS629713-supplement-Supllementary_information_2.xlsx-S_Table_6-Copy_Number-Unnamed_582
Caption: matched normal material from 230 previously untreated lung adenocarcinoma patients who provided informed consent (**Supplementary Table 1**)

Genes (6): LZTFL1, TMEM267, RNF186, CCDC172, MICOS10-NBL1, TRIM7
Column: NIHMS629713-supplement-Supllementary_information_2.xlsx-S_Table_6-Copy_Number-Unnamed_583
Caption: matched normal material from 230 previously untreated lung adenocarcinoma patients who provided informed consent (**Supplementary Table 1**)

Genes (5): MXD3, IL17RD, HES2, RANBP17, SH2D4B
Column: NIHMS629713-supplement-Supllementary_information_2.xlsx-S_Table_6-Copy_Number-Unnamed_587
Caption: matched normal material from 230 previously untreated lung adenocarcinoma patients who provided informed consent (**Supplementary Table 1**)

Genes (5): GRAMD1C, RSBN1, GPR15LG, NUDT12, AGXT2
Column: NIHMS629713-supplement-Supllementary_information_2.xlsx-S_Table_6-Copy_Number-Unnamed_588
Caption: matched normal material from 230 previously untreated lung adenocarcinoma patients who provided informed consent (**Supplementary Table 1**)

Genes (5): ZNHIT6, SLC4A9, SLC30A5, SLC16A12, ROPN1
Column: NIHMS629713-supplement-Supllementary_information_2.xlsx-S_Table_6-Copy_Number-Unnamed_589
Caption: matched normal material from 230 previously untreated lung adenocarcinoma patients who provided informed consent (**Supplementary Table 1**)

Genes (5): GPN2, CC2D2B, ATG10, CENPH, KLHL24
Column: NIHMS629713-supplement-Supllementary_information_2.xlsx-S_Table_6-Copy_Number-Unnamed_590
Caption: matched normal material from 230 previously untreated lung adenocarcinoma patients who provided informed consent (**Supplementary Table 1**)

Genes (5): MRPL36, SIDT1, SLC25A2, LEPROT, ENO4
Column: NIHMS629713-supplement-Supllementary_information_2.xlsx-S_Table_6-Copy_Number-Unnamed_591
Caption: matched normal material from 230 previously untreated lung adenocarcinoma patients who provided informed consent (**Supplementary Table 1**)

Genes (5): ELP6, GPBP1, ARMS2, FBLIM1, SPATA9
Column: NIHMS629713-supplement-Supllementary_information_2.xlsx-S_Table_6-Copy_Number-Unnamed_592
Caption: matched normal material from 230 previously untreated lung adenocarcinoma patients who provided informed consent (**Supplementary Table 1**)

Genes (5): TEX36, CPLANE1, MED18, TSSK1B, SNRK
Column: NIHMS629713-supplement-Supllementary_information_2.xlsx-S_Table_6-Copy_Number-Unnamed_593
Caption: matched normal material from 230 previously untreated lung adenocarcinoma patients who provided informed consent (**Supplementary Table 1**)

Genes (5): NKX1-2, GDAP2, ADGRV1, PCYOX1L, CMTM6
Column: NIHMS629713-supplement-Supllementary_information_2.xlsx-S_Table_6-Copy_Number-Unnamed_596
Caption: matched normal material from 230 previously untreated lung adenocarcinoma patients who provided informed consent (**Supplementary Table 1**)

Genes (5): THOC3, PARP8, C10orf120, CASZ1, OXSM
Column: NIHMS629713-supplement-Supllementary_information_2.xlsx-S_Table_6-Copy_Number-Unnamed_602
Caption: matched normal material from 230 previously untreated lung adenocarcinoma patients who provided informed consent (**Supplementary Table 1**)

Genes (5): TMEM45A, ADPRS, GFM2, ANKRD55, EEF1AKMT2
Column: NIHMS629713-supplement-Supllementary_information_2.xlsx-S_Table_6-Copy_Number-Unnamed_604
Caption: matched normal material from 230 previously untreated lung adenocarcinoma patients who provided informed consent (**Supplementary Table 1**)

Genes (5): MEGF10, MCTP1, FOXI2, IFT57, AIRIM
Column: NIHMS629713-supplement-Supllementary_information_2.xlsx-S_Table_6-Copy_Number-Unnamed_606
Caption: matched normal material from 230 previously untreated lung adenocarcinoma patients who provided informed consent (**Supplementary Table 1**)

Genes (5): SHQ1, AURKAIP1, BTNL8, GOLGA7B, TRIM52
Column: NIHMS629713-supplement-Supllementary_information_2.xlsx-S_Table_6-Copy_Number-Unnamed_610
Caption: matched normal material from 230 previously untreated lung adenocarcinoma patients who provided informed consent (**Supplementary Table 1**)

Genes (5): DENND10, TTC22, HAVCR2, MSL2, SPEF2
Column: NIHMS629713-supplement-Supllementary_information_2.xlsx-S_Table_6-Copy_Number-Unnamed_611
Caption: matched normal material from 230 previously untreated lung adenocarcinoma patients who provided informed consent (**Supplementary Table 1**)

Genes (5): PHYKPL, MRPL20, DOK3, TBCCD1, C10orf105
Column: NIHMS629713-supplement-Supllementary_information_2.xlsx-S_Table_6-Copy_Number-Unnamed_612
Caption: matched normal material from 230 previously untreated lung adenocarcinoma patients who provided informed consent (**Supplementary Table 1**)

Genes (5): CRYBG2, C10orf62, FAIM, ELOVL7, SMIM3
Column: NIHMS629713-supplement-Supllementary_information_2.xlsx-S_Table_6-Copy_Number-Unnamed_613
Caption: matched normal material from 230 previously untreated lung adenocarcinoma patients who provided informed consent (**Supplementary Table 1**)

Genes (5): TMEM51, TSLP, TRAPPC13, SLC25A36, AGAP6
Column: NIHMS629713-supplement-Supllementary_information_2.xlsx-S_Table_6-Copy_Number-Unnamed_614
Caption: matched normal material from 230 previously untreated lung adenocarcinoma patients who provided informed consent (**Supplementary Table 1**)

Genes (5): RNF220, COL23A1, IFIT1B, YIPF5, ABCF3
Column: NIHMS629713-supplement-Supllementary_information_2.xlsx-S_Table_6-Copy_Number-Unnamed_623
Caption: matched normal material from 230 previously untreated lung adenocarcinoma patients who provided informed consent (**Supplementary Table 1**)

Genes (5): FRG2B, TIMD4, TRIM7, VPS13D, LSG1
Column: NIHMS629713-supplement-Supllementary_information_2.xlsx-S_Table_6-Copy_Number-Unnamed_624
Caption: matched normal material from 230 previously untreated lung adenocarcinoma patients who provided informed consent (**Supplementary Table 1**)

Genes (5): CHDH, ADAMTS12, LRRC18, ZNF300, ATAD3A
Column: NIHMS629713-supplement-Supllementary_information_2.xlsx-S_Table_6-Copy_Number-Unnamed_626
Caption: matched normal material from 230 previously untreated lung adenocarcinoma patients who provided informed consent (**Supplementary Table 1**)

Genes (5): PARL, SPRN, MYOZ3, SPRY4, MACO1
Column: NIHMS629713-supplement-Supllementary_information_2.xlsx-S_Table_6-Copy_Number-Unnamed_627
Caption: matched normal material from 230 previously untreated lung adenocarcinoma patients who provided informed consent (**Supplementary Table 1**)

Genes (5): IL17RB, UBTD2, TRIM62, NPS, MXD3
Column: NIHMS629713-supplement-Supllementary_information_2.xlsx-S_Table_6-Copy_Number-Unnamed_628
Caption: matched normal material from 230 previously untreated lung adenocarcinoma patients who provided informed consent (**Supplementary Table 1**)

Genes (5): SCGB3A1, ROPN1L, IFT122, FGGY, AGAP9
Column: NIHMS629713-supplement-Supllementary_information_2.xlsx-S_Table_6-Copy_Number-Unnamed_632
Caption: matched normal material from 230 previously untreated lung adenocarcinoma patients who provided informed consent (**Supplementary Table 1**)

Genes (5): MCOLN3, PRDM6, NGLY1, ZNF487, SLC25A2
Column: NIHMS629713-supplement-Supllementary_information_2.xlsx-S_Table_6-Copy_Number-Unnamed_633
Caption: matched normal material from 230 previously untreated lung adenocarcinoma patients who provided informed consent (**Supplementary Table 1**)

Genes (5): INSYN2A, TSSK1B, SFXN1, CAMK2N1, CFAP44
Column: NIHMS629713-supplement-Supllementary_information_2.xlsx-S_Table_6-Copy_Number-Unnamed_635
Caption: matched normal material from 230 previously untreated lung adenocarcinoma patients who provided informed consent (**Supplementary Table 1**)

Genes (5): ARB2A, CACNA2D3, FAM25A, FNIP1, RNPC3
Column: NIHMS629713-supplement-Supllementary_information_2.xlsx-S_Table_6-Copy_Number-Unnamed_636
Caption: matched normal material from 230 previously untreated lung adenocarcinoma patients who provided informed consent (**Supplementary Table 1**)

Genes (5): SLC35A4, LIPK, ADGRV1, GLT8D1, POMGNT1
Column: NIHMS629713-supplement-Supllementary_information_2.xlsx-S_Table_6-Copy_Number-Unnamed_638
Caption: matched normal material from 230 previously untreated lung adenocarcinoma patients who provided informed consent (**Supplementary Table 1**)

Genes (5): LIPN, GPRIN1, PNRC2, EMC3, PCBD2
Column: NIHMS629713-supplement-Supllementary_information_2.xlsx-S_Table_6-Copy_Number-Unnamed_639
Caption: matched normal material from 230 previously untreated lung adenocarcinoma patients who provided informed consent (**Supplementary Table 1**)

Genes (5): PIGV, FAM25C, ZKSCAN7, C1QTNF3, MED10
Column: NIHMS629713-supplement-Supllementary_information_2.xlsx-S_Table_6-Copy_Number-Unnamed_642
Caption: matched normal material from 230 previously untreated lung adenocarcinoma patients who provided informed consent (**Supplementary Table 1**)

Genes (5): ZBED3, CLDND1, NECAP2, RAB3C, PTPN20
Column: NIHMS629713-supplement-Supllementary_information_2.xlsx-S_Table_6-Copy_Number-Unnamed_646
Caption: matched normal material from 230 previously untreated lung adenocarcinoma patients who provided informed consent (**Supplementary Table 1**)

Genes (5): ANXA8, GFM2, MUC13, IQCC, LYSMD3
Column: NIHMS629713-supplement-Supllementary_information_2.xlsx-S_Table_6-Copy_Number-Unnamed_647
Caption: matched normal material from 230 previously untreated lung adenocarcinoma patients who provided informed consent (**Supplementary Table 1**)

Genes (5): LRIF1, MEGF10, SCGB3A2, RAD18, ASAH2B
Column: NIHMS629713-supplement-Supllementary_information_2.xlsx-S_Table_6-Copy_Number-Unnamed_649
Caption: matched normal material from 230 previously untreated lung adenocarcinoma patients who provided informed consent (**Supplementary Table 1**)

Genes (5): SFTPA1, ZNF354B, CTTNBP2NL, SPINK7, SEMA3G
Column: NIHMS629713-supplement-Supllementary_information_2.xlsx-S_Table_6-Copy_Number-Unnamed_650
Caption: matched normal material from 230 previously untreated lung adenocarcinoma patients who provided informed consent (**Supplementary Table 1**)

Genes (5): KYAT3, KIF15, EGFLAM, TSLP, ANXA8L1
Column: NIHMS629713-supplement-Supllementary_information_2.xlsx-S_Table_6-Copy_Number-Unnamed_658
Caption: matched normal material from 230 previously untreated lung adenocarcinoma patients who provided informed consent (**Supplementary Table 1**)

Genes (5): TMEM167B, NUTM2A, PRRC1, ADAMTS9, FCHSD1
Column: NIHMS629713-supplement-Supllementary_information_2.xlsx-S_Table_6-Copy_Number-Unnamed_659
Caption: matched normal material from 230 previously untreated lung adenocarcinoma patients who provided informed consent (**Supplementary Table 1**)

Genes (5): OLFML3, NADK2, NUTM2D, CCNL1, UNC5A
Column: NIHMS629713-supplement-Supllementary_information_2.xlsx-S_Table_6-Copy_Number-Unnamed_660
Caption: matched normal material from 230 previously untreated lung adenocarcinoma patients who provided informed consent (**Supplementary Table 1**)

Genes (5): AGTRAP, JMY, PLSCR4, ZNF622, AGAP4
Column: NIHMS629713-supplement-Supllementary_information_2.xlsx-S_Table_6-Copy_Number-Unnamed_663
Caption: matched normal material from 230 previously untreated lung adenocarcinoma patients who provided informed consent (**Supplementary Table 1**)

Genes (5): ISY1, TMEM174, AGAP5, ZNF300, LRRC47
Column: NIHMS629713-supplement-Supllementary_information_2.xlsx-S_Table_6-Copy_Number-Unnamed_672
Caption: matched normal material from 230 previously untreated lung adenocarcinoma patients who provided informed consent (**Supplementary Table 1**)

Genes (5): UBTD2, ELAPOR1, POC5, SFTPA2, HEG1
Column: NIHMS629713-supplement-Supllementary_information_2.xlsx-S_Table_6-Copy_Number-Unnamed_674
Caption: matched normal material from 230 previously untreated lung adenocarcinoma patients who provided informed consent (**Supplementary Table 1**)

Genes (5): FAM25G, SNX18, SHROOM1, SLC7A14, GRHL3
Column: NIHMS629713-supplement-Supllementary_information_2.xlsx-S_Table_6-Copy_Number-Unnamed_683
Caption: matched normal material from 230 previously untreated lung adenocarcinoma patients who provided informed consent (**Supplementary Table 1**)

Genes (5): GPRIN1, SELENOK, FAM25G, DNASE2B, SREK1
Column: NIHMS629713-supplement-Supllementary_information_2.xlsx-S_Table_6-Copy_Number-Unnamed_685
Caption: matched normal material from 230 previously untreated lung adenocarcinoma patients who provided informed consent (**Supplementary Table 1**)

Genes (5): KLLN, SLC38A9, C1QTNF2, GNB4, IL22RA1
Column: NIHMS629713-supplement-Supllementary_information_2.xlsx-S_Table_6-Copy_Number-Unnamed_687
Caption: matched normal material from 230 previously untreated lung adenocarcinoma patients who provided informed consent (**Supplementary Table 1**)

Genes (5): CEP120, CELA2A, TIMM23, FCHO2, RNF123
Column: NIHMS629713-supplement-Supllementary_information_2.xlsx-S_Table_6-Copy_Number-Unnamed_691
Caption: matched normal material from 230 previously untreated lung adenocarcinoma patients who provided informed consent (**Supplementary Table 1**)

Genes (7): SLC34A2, EZR, CCDC6, CD74, TRIM33, EML4, CLTC
Column: NIHMS629713-supplement-Supllementary_information_2.xlsx-S_Table_10-Fusions-Unnamed_1
Caption: matched normal material from 230 previously untreated lung adenocarcinoma patients who provided informed consent (**Supplementary Table 1**)

Genes (118): ATR, ZNF140, METTL23, FMR1, PDHA1, MON2, BOD1L1, DNAAF2, TENT2, YY1AP1, AAMDC, MAP4K3, MARK3, BLZF1, NSL1, PPHLN1, PCBP2, DROSHA, SETX, PPM1B, ZNF185, MR1, IL17RE, GUSB, CD47, SCEL, DMKN, TRIP12, PRRC2C, RHOT1, DDX59, DONSON, RELCH, MRPL52, IFI44, PON2, LSM14A, UFM1, CHCHD7, ASPH, TRNT1, BPTF, BOLA3, SLAIN2, NAE1, SERF1B, DCAF6, SRPX2, SPPL2A, PICALM, EIF4G3, HMGCR, RWDD2B, ZDHHC16, RIPK2, STAP2, SLMAP, TIAL1, PACRGL, FXR1, U2AF1, TMEM131, SH3D19, MYNN, ZFAND1, CTNS, CD40, STRAP, P4HA2, ETV7, POLB, FARSB, KANSL3, RAD51B, PABPC4, MACO1, NUP54, RIT1, CTNNB1, TMX2, AGAP1, C4orf33, PHYKPL, TMEM62, INTS13, SAP30BP, ATG13, ANKRD13C, IFI27, ACAD8, AGAP3, OS9, SLC35A3, OPTN, ODF2L, BCL9, CRYZ, RHOC, FCSK, PRKCSH, ARID4B, MFF, PARD3, SETD4, USP25, LYRM4, SINHCAF, TRIQK, NSUN2, APOO, PI4K2B, KARS1, PTBP1, LYPLA1, MICAL2, GSE1, HGSNAT, PLA2G12A
Column: NIHMS629713-supplement-Supllementary_information_2.xlsx-S_Table_11_Splice-Unnamed_2
Caption: matched normal material from 230 previously untreated lung adenocarcinoma patients who provided informed consent (**Supplementary Table 1**)

Genes (18): STK11, KEAP1, NF1, BRAF, SETD2, MGA, ARID1A, U2AF1, MET, EGFR, RBM10, PIK3CA, TP53, RIT1, KRAS, SMARCA4, RB1, CDKN2A
Column: NIHMS629713-supplement-Supllementary_information_2.xlsx-S_Table_12-Subset_Analysis-Unnamed_8; NIHMS629713-supplement-Supllementary_information_2.xlsx-S_Table_12-Subset_Analysis-Unnamed_16; NIHMS629713-supplement-Supplementary_information_1.pdf-0-Gender
Caption: matched normal material from 230 previously untreated lung adenocarcinoma patients who provided informed consent (**Supplementary Table 1**)

Genes (122): SRC, SHC1, LCN2, TP53BP1, INPP4B, EIF4E, ESR1, GAB2, EEF2K, TYMS, CCNE1, ERRFI1, MRE11, PARK7, ERBB2, DVL3, NFE2L2, PGR, EGFR, CASP7, IGFBP2, MYC, BCL2L1, SYP, CDH1, KEAP1, PCNA, TP63, CTNNB1, E2F1, XBP1, CDKN2A, PRKAA1, KRAS, ANXA1, RAF1, RAD50, NF2, NAPSA, ATM, NFKB1, PRKCD, TSC2, AKT1S1, ERBB3, CDH3, SYK, SMAD4, LCK, MAPK1, MAPK8, TGM2, PDK1, MAPK9, BAK1, MS4A1, TTF1, PXN, BCL2L11, SMAD3, XRCC1, ACACA, IRS1, RET, CHGA, MACC1, CLDN7, KIT, PEA15, KDR, TP53, CCND1, XRCC5, HSPA1A, RB1, MAP2K1, COL6A1, FN1, PECAM1, YWHAE, EIF4EBP1, CASP9, MAPK14, STAT3, BECN1, EZH2, FOXO3, SMAD1, YBX1, MTOR, CDKN1B, YAP1, EEF2, ITGA2, CTNNA1, ASNS, CCNE2, SERPINE1, GATA3, RPS6KB1, STAT5A, PTEN, AR, AXL, STK11, RPS6, PARP1, CHEK2, CCNB1, KRT5, STMN1, BAD, CAV1, RPS6KA1, BID, BCL2, CHEK1, NOTCH1, WWTR1, ARID1A, CDH2, MET
Column: NIHMS629713-supplement-Supllementary_information_2.xlsx-S_Table_13-RPPA-Unnamed_1
Caption: matched normal material from 230 previously untreated lung adenocarcinoma patients who provided informed consent (**Supplementary Table 1**)

Genes (438): DIO3, GRIN3A, ZNF536, ZNF875, HOXA10, PTPN5, ADAMTS20, GDF6, MAP6, COL11A2, SLFN11, IRF4, ELMO1, KCNS2, SYNDIG1, SORCS1, DDAH2, EYA4, SYT6, ISL1, ZNF229, CDKN2A, MPV17L, MDFI, KCNA6, SHISA9, IL17REL, ST6GAL2, ZSCAN18, VSTM2B, HOXB13, GML, ASIC2, SLC22A16, HIC1, VAT1L, NRN1, SFRP1, FBXL7, RIPPLY2, GIPC2, DPY19L2, PTPRN, CXXC5, MEIS2, TTBK1, RALYL, TWIST1, PRIMA1, CYP11A1, NIPAL4, FAM110B, NAT16, SLC6A3, BOLL, DLEC1, ZNF582, CRHR2, NRXN1, MMP25, HOXA4, SLC8A3, CPLX2, TMEM196, SMO, UNC5D, MYRIP, ZNF880, ZSCAN1, ANK1, SFRP5, HOXA9, PTPRS, CACNA1E, MADCAM1, LRRC55, KCNK13, H4C5, SULF2, SYN3, NCAN, PCDH8, RIMS2, MCHR2, ZNF135, HTR4, ADCY4, CDH23, INSM1, ITGA4, CCDC81, PIWIL1, UNKL, NKX6-2, HOXD8, VIPR2, SMPD3, ZNF177, NHLH2, POU3F3, KCNIP4, PLEC, RNF212, MAGI2, GALNT17, ELOVL4, BHLHE23, PTPRT, CYP1A1, SNX31, FOXI2, LHX1, MDGA2, MYO3A, IRF8, GJD2, TM6SF1, JAM2, GALR1, SULT4A1, FOXI3, CDK6, TLX2, DDX43, TBXT, PLD3, ZFP42, TBX15, HOXA13, ADGRA1, ANKRD53, RASGEF1C, VWC2, OPRK1, DMC1, PRDM14, MACF1, FRZB, MGAT3, CRACDL, PTGDR, MYO15B, CCNA1, THY1, HS3ST4, NTRK3, SALL3, HLX, FAM163A, SNCA, PPP1R16B, NTM, MINAR1, KCNV1, CHST8, CACNA1H, ADM2, ASCL2, S1PR1, TMEM151B, CBLN1, FOXB2, KLF14, PRR15, CCND2, CMBL, GDAP1L1, TBX1, CPXM1, CXCL12, GATA2, NKX2-3, DRD4, IRX1, HORMAD2, NPY, TDRD1, CBFA2T3, THBS4, PHACTR3, CD34, MTMR7, ACTL6B, SOX8, AMER2, TBCD, SLC5A7, SNAP91, STK32B, RASSF1, ZNF418, PLK5, OSR2, RAX, QPCT, ERICH5, RGMA, MMP16, UTF1, AGTR1, GATA4, OPCML, PITX3, CNIH3, ZNF300, KCNK4, RFX8, NID1, NGB, ZNF695, ITPRIPL1, NEDD4L, PTPRD, WIF1, DLK1, ZNF471, VANGL2, NPY5R, TCAF1, HTR6, NPAS4, GDF7, PRKAR1B, WSCD2, RIMS4, DBX2, ZIK1, MACROD2, C14orf39, KCNK12, PHAF1, DPYSL4, HMX2, FLI1, GLI3, ONECUT3, POU4F1, WNK4, MEIOC, ZNF549, TRPS1, UNC13A, GATA5, ZNF677, DLX1, RCN3, GREM1, NID2, FUT9, OSBPL5, LYNX1, CACNA1A, GSG1L, DSC3, TUBA3E, P2RX2, TMEM171, HOXA7, FBXO39, GABRG3, AJAP1, GJB6, ZNF714, FBN2, TBX18, SLC18A2, SNTG2, NSG1, CNTNAP2, CCDC181, GABRA2, LRATD1, SPDYA, GAL3ST3, TSHZ3, TRIM67, ZNF329, PROM1, LEPR, PCDH10, IHO1, COX6B2, CTNND2, NKX6-1, DRD5, FGF12, H1-5, CD200, CLIC6, NEFH, OXTR, TMTC1, SALL1, SLC13A5, NTNG1, TIMP2, RBM38, NKX3-2, CRYGD, GAD2, NELL1, HMX3, HOXB7, CYTL1, KCNB2, DPYSL5, LYPD1, SYT9, INSC, PRKCB, GRIA4, ADAMTS5, PMEPA1, PIEZO2, DAB1, IRX4, NEUROG1, GALNTL6, NPTX2, GSTM1, ZNF667, ZNF154, CYBA, ZNF454, LRRC8D, PITX2, EBF1, LTBP4, UCHL1, CIDEA, PAX7, OTX2, SOX17, NTSR1, UNC5A, GDF10, VSTM2A, GDNF, CHODL, KCNIP2, HMGCLL1, KCNA3, NEFL, CFAP46, NKX2-4, ASPG, GNAL, KCNH2, NR2E1, RBFOX3, WNT2, UNCX, C1orf87, IGF2BP1, SIM2, SLC6A15, GSC2, IKZF1, ZNF518B, GNAS, MT1G, ZKSCAN7, NAV1, MPPED2, SPSB4, COL1A1, CD1D, LPAR3, MOV10L1, GFI1, EBF3, FAM181B, HOATZ, PHOX2A, HS3ST6, CFAP90, SSTR4, GPR78, ELOVL2, CHGA, NPBWR1, ARL9, EPS8L1, FAM162B, CACNA2D3, CR1L, EYA2, CLDN10, GPRC5B, DHX40, NOS1, ZSCAN30, LRRFIP1, CALY, PIK3R5, WNK2, HOXD13, SLC8A1, FKBP4, GBX2, CACNB2, SYNDIG1L, KCNK9, ZNF662, PPP1R14A, SCNN1B, GALNT13, XKR6, QRFPR, CALN1, GSX1, ZAR1, PHF11, TSPAN4, HOXA3, FOXC2, GRIA2, EPB41L3, KCNC3, PHF21B, RYR2, ACTA1, SLIT3, HOXA5, UNC80, PROCA1, SPOCK1, INA, FSD1, KCNB1, ONECUT1, ADAMTS16, FAM184B, ALX4, RAB31, PAX6, ADAM32, CALCB
Column: NIHMS629713-supplement-Supllementary_information_2.xlsx-S_Table_14-Methy-Unnamed_1
Caption: matched normal material from 230 previously untreated lung adenocarcinoma patients who provided informed consent (**Supplementary Table 1**)

Paper: PMC4231481 (part 10 of 10)
